Paper: PMC8160348 (part 1 of 3)
Source: Rummagene, which extracts columns of genes from supplementary tables. Genes are given as human symbols even where the study used another organism, and not in the table's order.

Column: 41598_2021_90701_MOESM4_ESM.xlsx-IPF-Gene; 41598_2021_90701_MOESM4_ESM.xlsx-Healthy_Lung-Gene
Caption: Supplementary Table S3
Genes (49): ACE2 CALCA CCL2 CCL20 CCL24 CCL4 CCL5 CRP CSF2 CSF3 CXCL1 CXCL17 CXCL2 CXCL5 CXCL8 EGF FGF1 HAVCR2 HBEGF HDGF IFNG IL10 IL17A IL1A IL1B IL1R1 IL23A IL2RA IL32 IL33 IL34 IL36G IL6 IL7 IL9 LDHA LIF NGF PDCD1 PDGFB S100A12 S100A8 S100A9 SOCS3 TGFA TMPRSS2 TNF VEGFA VEGFC

Column: 41598_2021_90701_MOESM4_ESM.xlsx-NSCLC_tumor-Gene; 41598_2021_90701_MOESM4_ESM.xlsx-NSCLC_control-Gene
Caption: Supplementary Table S3
Genes (48): ACE2 CALCA CCL2 CCL20 CCL24 CCL4 CCL5 CRP CSF2 CSF3 CXCL1 CXCL17 CXCL2 CXCL5 CXCL8 EGF FGF1 HAVCR2 HBEGF HDGF IFNG IL10 IL17A IL1A IL1B IL1R1 IL23A IL2RA IL32 IL33 IL34 IL6 IL7 IL9 LDHA LIF NGF PDCD1 PDGFB S100A12 S100A8 S100A9 SOCS3 TGFA TMPRSS2 TNF VEGFA VEGFC

Column: 41598_2021_90701_MOESM3_ESM.xlsx-Citations-Gene_name
Caption: Supplementary Table S2
Genes (29): CALCA CCL2 CCL3 CCL4 CRP CSF2 CSF3 CXCL10 CXCL17 CXCL8 FGF2 HAVCR2 IFNG IL10 IL1B IL1R1 IL1RN IL2RA IL6 IL7 IL9 PDCD1 PDGFB S100A12 S100A8 S100A9 SOCS3 TNF VEGFA

Column: 41598_2021_90701_MOESM3_ESM.xlsx-Genesets-KEGG_cytokines
Caption: Supplementary Table S2
Genes (258): ACKR3 ACKR4 ACVR1 ACVR1B ACVR1C ACVR2A ACVR2B ACVRL1 AMH AMHR2 BMP10 BMP15 BMP2 BMP3 BMP4 BMP5 BMP6 BMP7 BMP8B BMPR1A BMPR1B BMPR2 CCL1 CCL11 CCL13 CCL14 CCL16 CCL17 CCL18 CCL19 CCL2 CCL20 CCL21 CCL22 CCL24 CCL25 CCL26 CCL27 CCL28 CCL3 CCL4 CCL5 CCL7 CCL8 CCR1 CCR10 CCR2 CCR3 CCR4 CCR5 CCR6 CCR7 CCR8 CCR9 CD27 CD4 CD40 CD40LG CD70 CLCF1 CNTF CNTFR CRLF2 CSF1 CSF1R CSF2 CSF2RA CSF2RB CSF3 CSF3R CTF1 CX3CL1 CX3CR1 CXCL10 CXCL11 CXCL12 CXCL13 CXCL14 CXCL16 CXCL17 CXCL8 CXCL9 CXCR1 CXCR2 CXCR3 CXCR4 CXCR5 CXCR6 EDA EDA2R EDAR EPO EPOR FAS FASLG GDF1 GDF10 GDF11 GDF15 GDF2 GDF3 GDF5 GDF6 GDF7 GDF9 GHR IFNAR1 IFNAR2 IFNB1 IFNE IFNG IFNGR1 IFNGR2 IFNK IFNL1 IFNLR1 IL10 IL10RA IL10RB IL11 IL11RA IL12A IL12B IL12RB1 IL12RB2 IL13 IL13RA1 IL13RA2 IL15 IL15RA IL16 IL17A IL17B IL17C IL17D IL17F IL17RA IL17RB IL17RC IL17RE IL18 IL18R1 IL18RAP IL19 IL1A IL1B IL1R1 IL1R2 IL1RAP IL1RN IL2 IL20 IL20RA IL20RB IL21 IL21R IL22 IL22RA1 IL23A IL23R IL24 IL25 IL26 IL27 IL27RA IL2RA IL2RB IL2RG IL3 IL31 IL31RA IL32 IL33 IL33R IL34 IL36A IL36B IL36G IL36R IL36RN IL37 IL38 IL3RA IL4 IL4R IL5 IL6 IL6R IL6ST IL7 IL7R IL9 IL9R INHA INHBA INHBB INHBC INHBE LEP LEPR LIF LIFR LTA LTB LTBR MPL MSTN NGF NGFR NODAL OSM OSMR PF4 PPBP PRL PRLR RELT TGFB1 TGFB2 TGFB3 TGFBR1 TGFBR2 THPO TNF TNFRSF10C TNFRSF10D TNFRSF11A TNFRSF11B TNFRSF12A TNFRSF13B TNFRSF13C TNFRSF14 TNFRSF17 TNFRSF18 TNFRSF19 TNFRSF1A TNFRSF1B TNFRSF21 TNFRSF25 TNFRSF4 TNFRSF6B TNFRSF8 TNFRSF9 TNFSF10 TNFSF11 TNFSF12 TNFSF13 TNFSF13B TNFSF14 TNFSF15 TNFSF18 TNFSF4 TNFSF8 TNFSF9 TSLP XCL1 XCL2 XCR1

Column: 41598_2021_90701_MOESM3_ESM.xlsx-Genesets-COVID-19_genes
Caption: Supplementary Table S2
Genes (54): ACE2 CALCA CCL2 CCL20 CCL24 CCL3 CCL4 CCL5 CCN2 CRP CSF2 CSF3 CXCL10 CXCL17 CXCL2 CXCL5 CXCL8 EGF FGF1 FGF2 HAVCR2 HBEGF HDGF IFNG IL10 IL17A IL17C IL1A IL1B IL1R1 IL1RN IL23A IL2RA IL32 IL33 IL34 IL36G IL6 IL7 IL9 LDHA LIF NGF PDCD1 PDGFB S100A12 S100A8 S100A9 SOCS3 TGFA TMPRSS2 TNF VEGFA VEGFC

Column: 41598_2021_90701_MOESM3_ESM.xlsx-Genesets-Cluster_1_genes; 41598_2021_90701_MOESM5_ESM.xlsx-GeneMania-query_term
Caption: Supplementary Table S2
Genes (14): ACE2 CALCA CCL5 CXCL17 CXCL5 EGF HDGF IL10 IL1R1 IL23A IL2RA IL7 LDHA TGFA

Column: 41598_2021_90701_MOESM3_ESM.xlsx-Genesets-Cancer_Drug_Targets
Caption: Supplementary Table S2
Genes (712): A1CF ABI1 ABL1 ABL2 ACKR3 ACSL3 ACSL6 ACVR1 ACVR2A AFDN AFF1 AFF3 AFF4 AKAP9 AKT1 AKT2 AKT3 ALDH2 ALK AMER1 ANK1 APC APOBEC3B AR ARAF ARHGAP26 ARHGAP5 ARHGEF10 ARHGEF10L ARHGEF12 ARID1A ARID1B ARID2 ARNT ASPSCR1 ASXL1 ASXL2 ATF1 ATIC ATM ATP1A1 ATP2B3 ATR ATRX AXIN1 AXIN2 B2M BAP1 BARD1 BAX BAZ1A BCL10 BCL11A BCL11B BCL2 BCL2L12 BCL3 BCL6 BCL7A BCL9 BCL9L BCLAF1 BCOR BCORL1 BCR BIRC3 BIRC6 BLM BMP5 BMPR1A BRAF BRCA1 BRCA2 BRD3 BRD4 BRIP1 BTG1 BTK BUB1B CACNA1D CALR CAMTA1 CANT1 CARD11 CARS1 CASP3 CASP8 CASP9 CBFA2T3 CBFB CBL CBLB CBLC CCDC6 CCNB1IP1 CCNC CCND1 CCND2 CCND3 CCNE1 CCR4 CCR7 CD209 CD274 CD28 CD74 CD79A CD79B CDC73 CDH1 CDH10 CDH11 CDH17 CDK12 CDK4 CDK6 CDKN1A CDKN1B CDKN2A CDKN2C CDX2 CEBPA CEP43 CEP89 CHCHD7 CHD2 CHD4 CHEK2 CHIC2 CHST11 CIC CIITA CLIP1 CLP1 CLTC CLTCL1 CNBD1 CNBP CNOT3 CNTNAP2 CNTRL COL1A1 COL2A1 COL3A1 COX6C CPEB3 CREB1 CREB3L1 CREB3L2 CREBBP CRLF2 CRNKL1 CRTC1 CRTC3 CSF1R CSF3R CSMD3 CTCF CTNNA2 CTNNB1 CTNND1 CTNND2 CUL3 CUX1 CXCR4 CYLD CYP2C8 CYSLTR2 DAXX DCAF12L2 DCC DCTN1 DDB2 DDIT3 DDR2 DDX10 DDX3X DDX5 DDX6 DEK DGCR8 DICER1 DNAJB1 DNM2 DNMT3A DROSHA EBF1 ECT2L EED EGFR EIF1AX EIF3E EIF4A2 ELF3 ELF4 ELK4 ELL ELN EML4 EP300 EPAS1 EPHA3 EPHA7 EPS15 ERBB2 ERBB3 ERBB4 ERC1 ERCC2 ERCC3 ERCC4 ERCC5 ERG ESR1 ETNK1 ETV1 ETV4 ETV5 ETV6 EWSR1 EXT1 EXT2 EZH2 EZR FAM131B FAM135B FAM47C FANCA FANCC FANCD2 FANCE FANCF FANCG FAS FAT1 FAT3 FAT4 FBLN2 FBXO11 FBXW7 FCGR2B FCRL4 FEN1 FES FEV FGFR1 FGFR2 FGFR3 FGFR4 FH FHIT FIP1L1 FKBP9 FLCN FLI1 FLNA FLT3 FLT4 FNBP1 FOXA1 FOXL2 FOXO1 FOXO3 FOXO4 FOXP1 FOXR1 FSTL3 FUBP1 FUS GAS7 GATA1 GATA2 GATA3 GLI1 GMPS GNA11 GNAQ GNAS GOLGA5 GOPC GPC3 GPC5 GPHN GRIN2A GRM3 H3-3A H3-3B H3C2 H4C9 HERPUD1 HEY1 HIF1A HIP1 HLA-A HLF HMGA1 HMGA2 HNF1A HNRNPA2B1 HOOK3 HOXA11 HOXA13 HOXA9 HOXC11 HOXC13 HOXD11 HOXD13 HRAS HSP90AA1 HSP90AB1 ID3 IDH1 IDH2 IGF2BP2 IKBKB IKZF1 IL2 IL21R IL6ST IL7R IRF4 IRS4 ISX ITGAV ITK JAK1 JAK2 JAK3 JAZF1 JUN KAT6A KAT6B KAT7 KCNJ5 KDM5A KDM5C KDM6A KDR KDSR KEAP1 KIAA1549 KIF5B KIT KLF4 KLF6 KLK2 KMT2A KMT2C KMT2D KNL1 KNSTRN KRAS KTN1 LARP4B LASP1 LATS1 LATS2 LCK LCP1 LEF1 LEPROTL1 LHFPL6 LIFR LMNA LMO1 LMO2 LPP LRIG3 LRP1B LSM14A LYL1 LZTR1 MACC1 MAF MAFB MALT1 MAML2 MAP2K1 MAP2K2 MAP2K4 MAP3K1 MAP3K13 MAPK1 MAX MB21D2 MDM2 MDM4 MECOM MED12 MEN1 MET MGMT MITF MLF1 MLH1 MLLT1 MLLT10 MLLT11 MLLT3 MLLT6 MN1 MNX1 MPL MSH2 MSH6 MSI2 MSN MTCP1 MTOR MUC1 MUC16 MUC4 MUTYH MYB MYC MYCL MYCN MYD88 MYH11 MYH9 MYO5A MYOD1 N4BP2 NAB2 NACA NBEA NBN NCKIPSD NCOA1 NCOA2 NCOA4 NCOR1 NCOR2 NDRG1 NF1 NF2 NFATC2 NFE2L2 NFIB NFKB2 NFKBIE NIN NKX2-1 NONO NOTCH1 NOTCH2 NPM1 NR4A3 NRAS NRG1 NSD1 NSD2 NSD3 NT5C2 NTHL1 NTRK1 NTRK3 NUMA1 NUP214 NUP98 NUTM1 NUTM2B NUTM2D OLIG2 OMD P2RY8 PABPC1 PAFAH1B2 PALB2 PATZ1 PAX3 PAX5 PAX7 PAX8 PBRM1 PBX1 PCBP1 PCM1 PDCD1LG2 PDE4DIP PDGFB PDGFRA PDGFRB PER1 PHF6 PHOX2B PICALM PIK3CA PIK3CB PIK3R1 PIM1 PLAG1 PLCG1 PML PMS1 PMS2 POLD1 POLE POLG POLQ POT1 POU2AF1 POU5F1 PPARG PPFIBP1 PPM1D PPP2R1A PPP6C PRCC PRDM1 PRDM16 PRDM2 PREX2 PRF1 PRKACA PRKAR1A PRKCB PRPF40B PRRX1 PSIP1 PTCH1 PTEN PTK6 PTPN11 PTPN13 PTPN6 PTPRB PTPRC PTPRD PTPRK PTPRT PWWP2A QKI RABEP1 RAC1 RAD17 RAD21 RAD51B RAF1 RALGDS RANBP2 RAP1GDS1 RARA RB1 RBM10 RBM15 RECQL4 REL RET RFWD3 RGPD3 RGS7 RHOA RHOH RMI2 RNF213 RNF43 ROBO2 ROS1 RPL10 RPL22 RPL5 RPN1 RSPO2 RSPO3 RUNX1 RUNX1T1 S100A7 SALL4 SBDS SDC4 SDHA SDHAF2 SDHB SDHC SDHD SEPTIN5 SEPTIN6 SEPTIN9 SET SETBP1 SETD1B SETD2 SETDB1 SF3B1 SFPQ SFRP4 SGK1 SH2B3 SH3GL1 SHTN1 SIRPA SIX1 SIX2 SKI SLC34A2 SLC45A3 SMAD2 SMAD3 SMAD4 SMARCA4 SMARCB1 SMARCD1 SMARCE1 SMC1A SMO SND1 SNX29 SOCS1 SOX2 SOX21 SPECC1 SPEN SPOP SRC SRGAP3 SRSF2 SRSF3 SS18 SS18L1 SSX1 SSX2 SSX4 STAG1 STAG2 STAT3 STAT5B STAT6 STIL STK11 STRN SUFU SUZ12 SYK TAF15 TAL1 TAL2 TBL1XR1 TBX3 TCEA1 TCF12 TCF3 TCF7L2 TCL1A TEC TERT TET1 TET2 TFE3 TFEB TFG TFPT TFRC TGFBR2 THRAP3 TLX1 TLX3 TMEM127 TMPRSS2 TNC TNFAIP3 TNFRSF14 TNFRSF17 TOP1 TP53 TP63 TPM3 TPM4 TPR TRA TRAF7 TRB TRIM24 TRIM27 TRIM33 TRIP11 TRRAP TSC1 TSC2 TSHR U2AF1 UBR5 USP44 USP6 USP8 VAV1 VHL VTI1A WAS WDCP WIF1 WNK2 WRN WT1 WWTR1 XPA XPC XPO1 YWHAE ZBTB16 ZCCHC8 ZEB1 ZFHX3 ZMYM2 ZMYM3 ZNF331 ZNF384 ZNF429 ZNF479 ZNF521 ZNRF3 ZRSR2

Column: 41598_2021_90701_MOESM2_ESM.xlsx-Primary_NBHE-Gene
Caption: Supplementary Table S1
Genes (1718): AACS AAK1 ABCC11 ABCF1 ABCF2 ABCG1 ABHD17C ABHD2 ABHD3 ABLIM1 ABTB2 ABTB3 ACAP2 ACBD6 ACLY ACSL1 ACTN1 ACTRT3 ACVR1 ACVR2A ADAM19 ADAM23 ADAM28 ADAM32 ADAM8 ADAMTS9 ADAMTSL4 ADCY1 ADD3 ADIPOR2 ADPGK ADPRHL1 ADRB2 AEBP1 AEBP2 AFAP1 AFAP1L1 AFF1 AGL AGO2 AHCYL2 AHR AHSA1 AIFM2 AK1 AKAP12 AKAP19 AKR1B1 ALAD ALAS1 ALDH1A3 ALDH3A1 ALDH3A2 ALDH8A1 ALG5 ALOX15B AMIGO2 AMOT AMPD3 ANAPC13 ANAPC16 ANAPC7 ANGEL1 ANGEL2 ANGPTL4 ANK3 ANKAR ANKH ANKLE1 ANKLE2 ANKMY1 ANKRA2 ANKRD13B ANKRD42 ANKRD50 ANLN ANO2 ANXA1 ANXA3 ANXA6 ANXA8L1 ANXA9 AP3D1 APBA1 APC APOBEC3C APOD APPBP2 AQP3 ARAP3 ARF4 ARFGEF3 ARG2 ARHGAP17 ARHGAP25 ARHGAP40 ARHGEF2 ARHGEF28 ARHGEF33 ARHGEF37 ARHGEF5 ARHGEF6 ARL1 ARMC9 ARRB1 ARRDC2 ARSG ARSL ASAH1 ASB2 ASB6 ASCC2 ASMTL ASPRV1 ASRGL1 ASS1 ASXL3 ATAD2 ATF4 ATF7IP ATG101 ATG4B ATG5 ATG9B ATOSB ATP10D ATP1A3 ATP1B1 ATP5MC2 ATP6V1G2 ATP7A ATP8B4 ATRN ATXN7L1 ATXN7L3B AUH B4GALNT2 B4GALT1 B4GALT2 BACE1 BAG3 BBOX1 BCAR3 BCL2A1 BCL2L11 BCL3 BCL7B BHLHE40 BICRAL BID BIK BIRC3 BLNK BLOC1S2 BLTP1 BLTP2 BMAL2 BMP2 BMP4 BMP7 BORCS7 BPGM BRAF BRD9 BST2 BTG1 BTG3 BUD23 C11orf91 C15orf62 C1QTNF1 C1R C1orf21 C1orf210 C1orf74 C2 C20orf203 C20orf204 C20orf96 C21orf58 C2CD4A C2orf81 C3 C5AR1 C5orf46 CA2 CA6 CABLES2 CALCRL CAMK2D CANT1 CARD16 CARF CARHSP1 CARMIL1 CATSPERG CAV1 CAVIN2 CBR1 CCAR2 CCDC116 CCDC121 CCDC138 CCDC14 CCDC24 CCDC6 CCDC9B CCIN CCL20 CCN1 CCN2 CCNA2 CCND2 CCNJ CCSAP CCT5 CCT7 CD109 CD2BP2 CD40 CD74 CD82 CD86 CD99L2 CDA CDC25B CDC42EP2 CDCP1 CDH10 CDK1 CDK11A CDK13 CDK16 CDK19 CDK5RAP1 CDKL2 CEACAM19 CEBPB CEMIP CENPA CENPE CENPF CENPP CEP126 CEP15 CEP152 CEP162 CEP295 CEP41 CEP55 CEP68 CERS6 CES1 CETN3 CFAP418 CFB CGRRF1 CHAMP1 CHCHD4 CHKA CHMP7 CHN2 CHST2 CHURC1 CIAO2A CILK1 CISD1 CITED2 CKAP2 CKAP4 CLCA2 CLCA4 CLCN6 CLDN1 CLDN19 CLIC1 CLK3 CLN8 CLPTM1L CLXN CMTM3 CMYA5 CNGB1 CNNM3 CNTNAP3 CNTNAP3B CNTRL COBL COG8 COL12A1 COL4A1 COL4A5 COL8A1 COPG1 CORO1A CORO2A COTL1 COX20 COX4I1 COXFA4L3 CPA2 CPA4 CPE CPPED1 CPT1A CRBN CRCP CRCT1 CREBL2 CREBRF CREG1 CREG2 CRNKL1 CRY1 CRYBG2 CRYM CSF2 CSF3 CSGALNACT1 CSMD2 CSNK1E CSRP1 CSTA CSTB CTDSPL CTPS1 CTSC CTSH CTU2 CUL1 CUX2 CWC22 CWH43 CXCL1 CXCL14 CXCL16 CXCL2 CXCL3 CXCL5 CXCL6 CXCL8 CXXC5 CYB561D1 CYB5R1 CYBRD1 CYLD CYP27B1 CYP27C1 CYP2D7 CYP4F3 CYRIA DAB2 DAPK1 DAPP1 DAXX DAZAP1 DBP DCBLD1 DCUN1D1 DDHD1 DDIT4L DDR1 DDX23 DDX28 DDX41 DEDD DEDD2 DEK DEPDC1B DESI1 DFFB DGKG DHDDS DHFR2 DHRS1 DHX38 DLG5 DLK2 DNAH17 DNAH9 DNAI3 DNAJA3 DNAJC15 DND1 DNHD1 DOCK9 DPP9 DPY19L4 DPYSL3 DRAM1 DRC9 DRICH1 DRP2 DSC2 DSC3 DSG3 DST DTD2 DTX2 DTX3L DUOX2 DUOXA2 DUSP1 DUSP10 DUSP4 DUSP5 DUSP8 DVL2 DZIP1 DZIP3 E2F4 EBAG9 EDN1 EFCAB7 EFNA1 EGF EGFL6 EGR2 EHBP1L1 EHD1 EIF2B4 EIF4EBP2 EIF4G1 EIF5A2 ELAC1 ELAVL2 ELOA ELOVL1 ELOVL4 ENAH ENDOD1 ENKD1 ENO2 ENPP5 ENTPD3 ENTREP1 EP400 EPB41L3 EPDR1 EPGN EPHA2 EPHA4 EPHB3 EPS8 EPSTI1 ERCC3 ERF ERLIN2 ERRFI1 ESRRB ETS1 ETV7 EVA1C EXOC6B EXOSC1 EXOSC8 EXPH5 EXT1 EXTL2 EYA2 F2R F3 FAABTP FAAH FABP6 FAHD1 FAM110C FAM111A FAM114A1 FAM120AOS FAM13C FAM161A FAM167A FAM171B FAM50A FANCA FARP1 FARP2 FAT1 FAT2 FAT4 FBXL12 FBXL8 FBXW7 FCF1 FDPS FERMT1 FEZ1 FGD6 FGF1 FGFR2 FHDC1 FHL2 FHL3 FIZ1 FKBP5 FLII FLNB FLRT2 FLRT3 FMN1 FMO5 FMR1 FN1 FNBP1 FNDC3B FNIP1 FNIP2 FOCAD FOSL1 FOXA1 FOXC1 FOXD4 FOXN1 FOXO1 FOXO3 FRAT1 FREY1 FRMD5 FSCN3 FST FSTL1 FSTL3 FTSJ3 FUT2 FXYD5 FYB1 FYN FZD1 G0S2 GAB2 GABRP GALNT6 GAMT GASK1B GBGT1 GBP1 GBP5 GBP6 GCH1 GCLC GCN1 GCNT1 GEMIN8 GINS3 GIT2 GJB2 GJB3 GJB4 GJB6 GK GLI3 GLUD1 GMCL1 GMPPA GNA12 GNA15 GNS GOLGA3 GOLGA8B GOLGB1 GOLM1 GON4L GORASP1 GOT2 GPAM GPAT4 GPC6 GPD1L GPNMB GPR155 GPR161 GPR176 GPRASP3 GPS2 GPSM2 GRB10 GRHL1 GRIN1 GRPEL2 GSAP GSR GTF2E2 GTPBP2 GULP1 GYG1 H2BC18 H4C5 HAPSTR1 HARS1 HAS3 HBEGF HCAR3 HCFC2 HDAC3 HDAC4 HDAC7 HDAC9 HDGF HDHD5 HDX HECTD3 HEG1 HELLS HELZ HELZ2 HEPHL1 HERC6 HEY2 HFE HHAT HHIPL1 HIBADH HIPK2 HIVEP2 HK2 HLCS HM13 HMGB3 HMGCS1 HMOX2 HOXA11 HPCAL1 HSD11B1 HSD17B11 HSD17B13 HSD17B3 HSH2D HSPB8 HYI HYOU1 ICAM1 ICAM2 IDH1 IDH3A IDH3B IDI1 IDNK IER3 IFI27 IFI27L1 IFI35 IFI44 IFI44L IFI6 IFIH1 IFIT3 IFITM1 IFITM10 IFITM3 IFNGR1 IFNGR2 IFT43 IGFBP4 IGLON5 IGSF23 IKBKE IKZF2 IL11RA IL15 IL17C IL1A IL1B IL1RAP IL23A IL2RB IL2RG IL32 IL33 IL36G IL36RN IL4R IL6 IL6R IL7R ILF3 INA ING5 INHBA INO80C INTS10 IP6K3 IQGAP3 IRAG2 IRAK2 IRAK3 IRF1 IRF2BPL IRF7 IRF9 IRGQ ISCA1 ISCA2 ISG20 ISG20L2 ISL1 ITGA4 ITGA5 ITGB2 ITGB3 IVL IWS1 IZUMO4 JMJD6 JMY JPT1 KANK2 KBTBD3 KCNH2 KCNIP2 KCNJ2 KCNK15 KCNMA1 KCTD10 KCTD11 KCTD12 KCTD13 KHDRBS3 KHNYN KIAA0513 KIAA1191 KIAA1671 KIF1A KIF3C KIRREL1 KIZ KLF2 KLF4 KLHDC1 KLHDC8B KLHL18 KLHL27 KLHL4 KLHL5 KNSTRN KPRP KPTN KREMEN1 KRT15 KRT17 KRT23 KRT24 KRT4 KRT5 KRT6B KRT6C KRT75 KRT78 KRTAP19-1 KRTAP3-1 KYNU L3MBTL4 LAMB3 LAMC2 LAP3 LAS1L LASP1NB LBR LCA5 LCLAT1 LCN2 LDLR LENG9 LETM1 LGALS8 LGALS9 LGALSL LGI3 LHX1 LIF LIG3 LIPG LIPH LMNB1 LMO4 LMO7 LNPEP LOX LPCAT3 LPP LRATD1 LRRC34 LRRC59 LRRC69 LRRC75A LRRC75B LSS LTB LTBP2 LURAP1L LXN LY6D LYN LYRM7 LYSMD2 LYSMD4 LYST MAB21L3 MAF MAF1 MAFF MAMDC2 MAN1A2 MAN1C1 MANBA MANEA MAOA MAP2K1 MAP2K6 MAP3K12 MAP3K8 MAP7D2 MAPK10 MAPK13 MAPKAPK5 MARCHF2 MARCKSL1 MARCO MARK4 MAST4 MAT1A MBNL3 MBP MCM4 MCOLN3 MCTP2 MDH2 MEAF6 MEAK7 MED24 MED28 MEF2A MEF2D MEGF9 METTL22 METTL23 METTL4 METTL8 MFAP3 MFSD2A MGARP MGME1 MICA MICAL2 MICB MID1 MIPEP MKKS MKLN1 MLF1 MLKL MLLT10 MLLT11 MME MMP1 MMP10 MMP13 MMP9 MN1 MOCOS MOGS MORN2 MPI MPP2 MPPE1 MPV17L2 MRGPRX3 MRM3 MRPL12 MRPL15 MRPL32 MRPL39 MRPL52 MRPS25 MRTFB MSN MST1R MT1X MTERF1 MTHFD1L MTRFR MTSS1 MTUS1 MUC16 MUC21 MVB12A MX1 MX2 MXRA5 MYC MYCL MYEOV MYL12B MYL6B MYLIP MYLK MYLK2 MYO10 MYO1B MYO1C MYO1F MYO5C MYO6 MYOM2 MYPN N4BP1 N4BP3 NAA10 NAGK NAGS NAMPT NANOS1 NANOS3 NARS2 NBPF15 NCCRP1 NCF2 NCKAP5 NCOA2 NCOA7 NDRG2 NDUFB1 NECAP2 NECTIN4 NEDD9 NEK10 NEMP1 NETO2 NEURL1B NFAM1 NFATC3 NFIA NFIL3 NFIX NFKB1 NFKB2 NFKBIA NFKBIE NFKBIZ NHLH2 NHLRC1 NIBAN1 NID1 NIFK NIPAL4 NLRP1 NMB NME8 NME9 NMNAT1 NMRK1 NOCT NOD2 NOP14 NOP2 NPHP4 NPNT NR1D2 NR2F2 NRCAM NREP NRF1 NRGN NRIP3 NRP1 NSFL1C NSUN2 NT5DC3 NTN4 NTN5 NUAK2 NUDC NUDCD3 NUDT12 NWD1 NXPE3 OAS1 OAS2 OAS3 OFD1 OGDH OLFML2A OLFML3 ORAI2 OSBP2 OSBPL2 OSCP1 OSMR OSTC OTUB2 OTUD1 OTULIN OXR1 P2RY6 PA2G4 PADI2 PADI3 PAF1 PALM2AKAP2 PALMD PAMR1 PAN3 PAQR8 PARD6G PARP12 PARP14 PARP9 PAX9 PBX1 PBX3 PCDH7 PCDHGA11 PCDHGA12 PCDHGA7 PCF11 PCGF3 PCLO PCSK9 PCYOX1 PDCD11 PDCD4 PDCD5 PDE5A PDGFB PDIA5 PDK2 PDK4 PDPN PDS5B PDZD2 PDZK1IP1 PEAR1 PEDS1 PEG10 PER3 PES1 PEX10 PEX11A PFDN6 PFKFB2 PFN2 PGAP1 PGBD4 PGBD5 PGLYRP4 PGRMC2 PHAF1 PHETA2 PHF19 PHF3 PHIP PHTF2 PI3 PIGK PIK3C2B PIK3CD PIK3R2 PIK3R3 PINLYP PITPNM3 PKD1L2 PKD2 PKIA PKM PKP1 PLA2G4C PLA2G4E PLA2G4F PLAGL2 PLAT PLAU PLAUR PLCE1 PLCH1 PLCL1 PLCXD2 PLEK2 PLEKHA5 PLEKHD1 PLEKHG7 PLEKHH2 PLEKHM3 PLEKHO1 PLEKHO2 PLK3 PLLP PLRG1 PLSCR1 PMEPA1 PML PMPCA PMPCB PMS1 PNMA3 PNP PODXL POLB POLD3 POLE2 POLG POLL POLR2M POLR3E POU2AF1 POU2F2 POU3F1 PPARA PPARGC1A PPAT PPDPF PPFIA4 PPIF PPM1H PPP1R15A PPP1R15B PPP1R3B PPP2R1A PPP4R1 PPP4R3A PPP4R3B PQBP1 PRCC PRCP PRDM1 PRDM6 PRDX4 PRELID1 PRELID2 PREX1 PRICKLE1 PRICKLE2 PRKACB PRKAR1B PRODH PROS1 PRPS2 PRR15 PRR3 PRRG4 PRSS16 PRSS23 PRSS3 PRSS35 PSEN1 PSMB8 PSMC3 PSMC4 PSMD2 PSMD3 PSMD7 PSMD8 PSME2 PSMG3 PSMG4 PSRC1 PSTPIP2 PTAFR PTGES3L-AARSD1 PTGS2 PTHLH PTMA PTPN21 PTPN4 PTPRQ PTPRZ1 PUM2 PWP2 PXDC1 PXDN PXMP4 QPRT RAB11FIP1 RAB11FIP2 RAB15 RAB26 RAB30 RABGGTA RACGAP1 RAD51C RADX RAET1L RANGAP1 RASAL1 RASSF5 RBFA RBM18 RBM19 RBM20 RBM26 RBMS2 RBMS3 RBMX2 RC3H2 RDH11 RELB RETREG1 REV1 RFTN1 RFX5 RGCC RHBDL2 RHCG RHOBTB3 RHOC RHOF RHOV RIGI RIMS3 RINL RIPK3 RLN1 RMDN1 RMND5A RND1 RNF114 RNF122 RNF128 RNF167 RNF183 RNF2 RNF213 RNF4 RNF41 RNPS1 ROM1 RPL17 RPL22 RPL39 RPL9 RPRD1B RPS11 RPS6KL1 RRBP1 RRP1 RRP9 RRS1 RSBN1L RSF1 RTF2 RUNX2 S100A12 S100A7 S100A7A S100A8 S100A9 S100P S1PR5 SAA1 SAA2 SAA4 SACK1A SACK1G SAMD4A SAMD9L SAMHD1 SAP30 SASH1 SAT1 SATB1 SAV1 SBNO2 SC5D SCAI SCN2B SCNN1B SCP2 SCPEP1 SDC2 SDC4 SDHB SDR16C5 SEC13 SEC14L1 SEC14L4 SEC24C SEL1L SELENOP SEMA3E SEMA3G SEMA6A SEMA6D SEMA7A SENP8 SERHL2 SERINC1 SERINC5 SERPINA3 SERPINB1 SERPINB13 SERPINB2 SERPINB4 SERPINB8 SESN1 SESN3 SETMAR SFRP1 SGMS2 SGO1 SGPP1 SGPP2 SH3GL3 SH3KBP1 SH3PXD2B SH3RF2 SHB SHISAL1 SHMT2 SHROOM3 SIPA1L1 SIRAL1 SIRT1 SKA2 SLAMF7 SLAMF9 SLC11A1 SLC11A2 SLC12A4 SLC12A6 SLC13A5 SLC15A2 SLC16A7 SLC20A1 SLC25A13 SLC25A17 SLC25A23 SLC25A28 SLC25A37 SLC26A2 SLC27A6 SLC29A3 SLC35D1 SLC35E1 SLC39A11 SLC40A1 SLC43A3 SLC44A3 SLC44A4 SLC4A1 SLC4A11 SLC4A4 SLC5A5 SLC66A3 SLC6A14 SLC71A1 SLC7A1 SLC7A6 SLC7A8 SLC9A6 SLC9A7 SLC9A8 SLC9A9 SLF2 SLFN5 SLITRK6 SLK SLPI SMAD3 SMAD5 SMC3 SMIM12 SMIM19 SMOX SMPD2 SMPDL3A SMTN SNAPIN SNED1 SNORC SNRPA SNRPD3 SNTB2 SOAT1 SOCS3 SOD2 SOD3 SORL1 SORT1 SOX6 SP100 SP3 SPAG7 SPARC SPATA7 SPATS2L SPESP1 SPIN3 SPINK6 SPOCK1 SPRR1A SPRR2A SPRR2D SPRR2E SPRR2F SPRY4 SPTAN1 SPTBN1 SPTLC3 SPTSSB SQLE SQOR SRC SRGAP3 SRI SRM SRSF9 ST3GAL4 ST3GAL5 ST8SIA5 STAP2 STARD10 STARD5 STARD9 STAT1 STAT2 STAT3 STAT5A STAT6 STC1 STEAP2 STIMATE STIP1 STK10 STK24 STK25 STK35 STK39 STK40 STMP1 STOML1 STON1 STON2 STOX2 STRBP STX17 STX6 SULF2 SULT1C2 SUSD6 SYCP3 SYDE1 SYDE2 SYNE1 SYNE2 SYNGR3 SYNPO2 SYNRG SYT16 SYTL5 TAF11 TAF5 TAF9B TAGLN TAGLN2 TAL2 TAP1 TAP2 TAT TATDN2 TBC1D10B TBC1D19 TBC1D5 TBC1D8 TBCK TCERG1L TCF20 TCF4 TCF7 TCHHL1 TCIM TCN1 TDP2 TEKT5 TENM2 TENM3 TENT5B TET1 TET2 TFCP2L1 TFE3 TFPI2 TFPT TGFA TGFB3 TGFBR2 TGIF2 TGM1 TGM2 TGM5 THAP6 THBD THBS1 THBS3 THOP1 THSD1 TICAM1 TIMM22 TIMP3 TINCR TINF2 TLCD1 TLCD3A TLK1 TLL2 TLR2 TLR3 TM9SF1 TMEM106B TMEM106C TMEM131 TMEM147 TMEM164 TMEM168 TMEM171 TMEM184C TMEM214 TMEM218 TMEM238 TMEM266 TMEM38A TMEM50B TMEM51 TMEM59L TMEM60 TMEM74 TMEM97 TMT1A TMTC4 TNC TNF TNFAIP1 TNFAIP2 TNFAIP3 TNFRSF10A TNFRSF10B TNFRSF10D TNFSF14 TNFSF15 TNFSF9 TNIP1 TNIP2 TNKS2 TNNI2 TNNT1 TNRC6B TOP2A TOR1B TP53AIP1 TP53I3 TP53INP1 TPCN1 TPH1 TRAF3 TRAPPC14 TRAPPC3L TREH TRIB2 TRIM11 TRIM14 TRIM16 TRIM2 TRIM21 TRIM25 TRIM27 TRIM47 TRIM59 TRIM65 TRIML2 TRIO TRMU TSC22D1 TSC22D3 TSEN54 TSG101 TSLIG3C TSPYL4 TTC39C TTC7B TTC8 TTC9 TTLL5 TUBA1A TUBA1B TUBA1C TUBA4A TUBB TUBB2A TUBB3 TUBB4B TUBG1 TUFM TUSC2 TUSC3 TXNDC11 TXNL4B TYMP U2SURP UBA1 UBE2D2 UBE2L6 UBN2 UBQLN2 UBQLN4 UBR4 UBXN7 UCK2 UFD1 UFL1 UGDH ULBP2 UNG UPK1B UPK2 UPP1 UQCC2 URB1 USB1 USF2 USP3 USP35 USP49 USP54 USP6NL UST UTRN VANGL2 VARS1 VAV3 VCP VEGFA VGLL3 VGLL4 VIM VIPR1 VNN1 VPS18 VPS37D VPS72 VSNL1 VTCN1 VWA5A VWA8 WASF1 WDFY1 WDHD1 WDR55 WDR59 WDR74 WEE1 WLS WNK1 WNT7A WRAP53 WTAP WWC1 XAF1 XDH XK XPA XPO6 XRCC1 XRRA1 YAE1 YKT6 YPEL1 YWHAG ZBED2 ZBED8L ZBTB25 ZBTB7C ZC3H12A ZC3H12C ZCCHC10 ZCWPW1 ZDHHC13 ZDHHC17 ZFHX2 ZFP37 ZFP57 ZFP90 ZFTA ZFYVE27 ZMAT3 ZNF114 ZNF141 ZNF169 ZNF189 ZNF253 ZNF273 ZNF276 ZNF302 ZNF319 ZNF333 ZNF391 ZNF395 ZNF436 ZNF461 ZNF468 ZNF483 ZNF488 ZNF507 ZNF555 ZNF579 ZNF582 ZNF606 ZNF607 ZNF608 ZNF622 ZNF627 ZNF638 ZNF639 ZNF704 ZNF773 ZNF823 ZNF883 ZNFX1 ZP3 ZSWIM4 ZXDA
